Paper: PMC3570361
Source: Rummagene, which extracts columns of genes from supplementary tables. Genes are given as human symbols even where the study used another organism, and not in the table's order.

Column: 1465-9921-14-15.nxml--SYMBOL
Caption: between healthy and COPD pBEC responses were assessed. RV-1B infection caused significant up-regulation of **2**  Twenty two genes were increased in RV-1B infection of COPD pBECs but not changed RV-1B infection of healthy pBECsIFNB1IL6RIG-IATF3CX3CL1CXCL9MDA-5ZC3HAV1PMAIP1DHX58NFS1CH25HCCRN4LIRAK2PELI1NCOA7PLAURDDX60NFKBIZGBP4EFNA1DUSP19
Genes (22): ATF3, CH25H, CX3CL1, CXCL9, DDX60, DHX58, DUSP19, EFNA1, GBP4, IFIH1, IFNB1, IL6, IRAK2, NCOA7, NFKBIZ, NFS1, NOCT, PELI1, PLAUR, PMAIP1, RIGI, ZC3HAV1
